Source: Rummagene, which extracts columns of genes from supplementary tables. Genes are given as human symbols even where the study used another organism, and not in the table's order.

Genes (5): CCL5 CXCL10 PTGS2 CXCL8 IL6
Column: ECAM2021-6640731.nxml--Gene
Caption: IL-6, TNF-α, CXCL8, CXCL10, CCL5, COX-2, and GADPH genes were designed on the PubMed website(**Table 2**)  Human primers and probe sequences for qRT-PCRCXCL8ReverseCXCL10CCL5TNF-αIL-6COX-2GADPH

Paper: PMC8452396
